Paper: PMC7498599 (part 20 of 24)
Source: Rummagene, which extracts columns of genes from supplementary tables. Genes are given as human symbols even where the study used another organism, and not in the table's order.

Column: 41467_2020_18508_MOESM11_ESM.xlsx-ICM_CTCF-Unnamed_1
Caption: they translocate into the nucleus at the early 1-cell stage in mice39 and the 4-to-**8**  Supplementary Data 8
Genes (1268): ABCA4, ABCA7, ABCB8, ABCC5, ABCF3, ABHD11, ABHD8, ABI1, ABL1, ABLIM3, ABR, ABRAXAS1, ABTB3, ACAA2, ACACA, ACAD11, ACBD4, ACCS, ACHE, ACP2, ACP7, ACVR1B, ADAM15, ADAM17, ADAM8, ADAMTSL4, ADRA1A, ADRA1D, AGAP2, AGFG1, AHCYL2, AIDA, AIMP2, AKAP12, AKTIP, ALAD, ALDOA, ALG5, ALKBH1, ALOXE3, AMD1, AMDHD1, AMER2, AMIGO2, AMMECR1L, ANKH, ANKRD12, ANKRD13B, ANKRD34C, ANKRD50, ANKRD6, ANO9, ANTXR1, AP5B1, APBA1, APBB2, APH1A, AQP7, ARF1, ARHGAP21, ARHGAP29, ARHGDIA, ARHGEF12, ARHGEF17, ARHGEF3, ARHGEF38, ARHGEF40, ARL14EPL, ARL2, ARL4A, ARL8B, ARMC5, ARPC2, ARPC3, ARTN, ASB16, ASF1A, ASF1B, ASH2L, ASIC1, ASTN2, ATF3, ATG13, ATG2A, ATOSA, ATOSB, ATP2B1, ATP2C1, ATP5F1D, ATP6V0A1, ATP6V0D2, ATP6V1G2, ATP8A2, ATP8B1, ATPAF1, AXL, AZI2, B4GALT6, BANP, BASP1, BAZ1A, BAZ2A, BCKDK, BCL6B, BCL7A, BCL7C, BEND7, BET1L, BHLHE23, BICC1, BIRC6, BMP1, BNIP1, BOD1L1, BOLA3, BORCS5, BPIFC, BRD10, BRD3, BRMS1L, BROX, BSND, BST1, BTBD3, BYSL, BZW1, C19orf85, C1QBP, C1QC, C1QL3, C1QL4, C2CD4D, C2CD5, CA11, CA2, CACHD1, CACNA1H, CACNB2, CADM1, CALB2, CALML4, CAMK2N2, CAP1, CAPN11, CAPN5, CAPRIN2, CASK, CASZ1, CAV1, CAV2, CBFA2T3, CBLL1, CBLN2, CBX5, CBY2, CC2D1B, CCDC102A, CCDC126, CCDC183, CCDC42, CCDC59, CCDC88C, CCDC91, CCIN, CCNE2, CCNJ, CCSAP, CCT4, CD14, CD164, CD2BP2, CD47, CD99L2, CDC37, CDC42BPG, CDC42EP2, CDC42SE2, CDH2, CDH6, CDIPT, CDK14, CDK19, CDK9, CDPF1, CDS1, CDYL, CEACAM1, CELF1, CELSR3, CEMIP2, CENATAC, CEP120, CEP135, CEP78, CETN2, CFAP184, CFAP251, CFL1, CGN, CHCHD4, CHD1L, CHD9, CHMP4A, CHORDC1, CHST7, CHST9, CHSY3, CIART, CIB2, CISH, CITED1, CKAP4, CLDN10, CLIC3, CLN6, CLTB, CMTM4, CNNM3, CNOT6L, CNPPD1, CNTRL, COL27A1, COMTD1, COPB1, COQ10B, COQ2, COX14, COX15, COX20, COX4I2, COX6A1, COXFA4L2, CPNE1, CPNE7, CPNE9, CPPED1, CPSF6, CRHR1, CRHR2, CRYBA2, CRYBB2, CSAD, CSE1L, CSK, CTBP2, CTDSPL2, CTF1, CTNNBIP1, CUEDC2, CUTC, CUX2, CWF19L1, CXCL16, CYB561D1, CYBC1, CYP24A1, CYP2S1, CYRIB, CYS1, DAB1, DACT1, DBF4, DCAF15, DCAF17, DCTN1, DDX20, DDX59, DEGS2, DELE1, DENND5A, DHRS13, DHRS4, DHX30, DHX32, DIO3, DIPK2A, DKK1, DLG5, DMKN, DMRT3, DNAH17, DNAH2, DNAJC11, DNAJC5, DNASE2, DNM2, DNMT3B, DNPH1, DOCK5, DOP1A, DPP3, DRC8, DRD1, DSEL, DTWD1, DUOX1, DUOXA1, DUS3L, DUSP23, DYRK3, ECD, ECHDC2, EDN3, EDNRA, EEF1AKMT3, EEF1E1, EEPD1, EFCAB12, EFNB2, EGLN1, EHBP1L1, EHD3, EIF3G, ELN, ELOB, ELOVL2, ELOVL5, ELOVL7, ELP3, ENOX2, ENPP2, ENPP4, EOMES, EP300, EPB41L2, EPHA10, EPHA4, EPRS1, ERC1, ERICH4, ERICH6, ESS2, EXO1, EXOC3L2, EXOSC10, EXOSC3, EXOSC8, F2R, F3, FAAH, FADS3, FAF2, FAIM, FAM135B, FAM149A, FAM149B1, FAM171A2, FAM199X, FAM219B, FAM229A, FAM241B, FAM3C, FAM50A, FAM76A, FAM78B, FANCL, FANK1, FAXC, FBXL17, FBXL5, FBXO11, FBXO22, FBXO3, FBXO33, FBXO34, FBXO36, FBXO4, FBXO41, FBXO44, FERMT3, FFAR3, FGD6, FGF1, FGF18, FGFBP3, FGFR3, FHIP1A, FHIP2A, FHOD1, FIG4, FIS1, FKBP10, FKBP1A, FLAD1, FLNB, FMNL1, FOXA2, FOXK1, FOXRED1, FOXS1, FREM2, FXN, FZD4, G3BP1, GABRA4, GALE, GALR1, GALR3, GANAB, GBA2, GBX2, GCG, GCNT3, GDI1, GEMIN5, GFI1, GGA1, GGT6, GHR, GIN1, GINM1, GINS4, GIT1, GKAP1, GLRX2, GLS, GLTP, GLUD1, GM2A, GNA14, GNG3, GOLGA1, GOLPH3L, GON7, GOSR1, GPBP1, GPC1, GPC5, GPHN, GPR3, GPX7, GRB10, GRK4, GSAP, GTF2IRD1, GUCY2D, GUSB, GYS1, H2BC3, HARBI1, HARS1, HARS2, HAUS4, HAX1, HCFC1, HCN3, HDAC10, HDAC11, HDHD5, HEMK1, HEMK2, HENMT1, HEY1, HFM1, HGH1, HHIP, HMGA2, HMGN4, HMX1, HNRNPA1, HNRNPH1, HNRNPH3, HNRNPLL, HNRNPUL1, HNRNPUL2, HOXA5, HOXC4, HOXD12, HPS3, HS3ST1, HS3ST2, HS3ST3A1, HTR6, HUNK, HYI, IDE, IDH1, IER2, IFFO2, IFNGR1, IFT52, IFT88, IGF2BP2, IGSF9, IKBIP, IL12B, IL17RC, IL19, IL1RAP, ILDR1, ILF2, IMP4, IMPA2, INAFM1, INPP1, INPP5E, INPPL1, INSM2, INSRR, INTS1, INTS10, INTS6, IQCK, ITFG2, ITGA9, ITPK1, ITPR2, IZUMO1, JAM2, JAZF1, JPH1, JUN, JUP, KANSL1, KAT2A, KAT5, KAT6B, KATNBL1, KBTBD4, KCNA3, KCNB1, KCNC4, KCND2, KCNH1, KCNH4, KCNIP3, KCNMB3, KCTD5, KCTD7, KCTD8, KDM5A, KDM7A, KDSR, KGD4, KHDRBS1, KHSRP, KIAA0408, KIAA1671, KIDINS220, KIF16B, KIF18B, KIF22, KIF26A, KIF2B, KLC3, KLF14, KLF16, KLHL7, KMT2B, KMT5C, KNOP1, KPNA7, KRAS, KRT1, LAMC3, LAT2, LCP1, LDLRAD4, LFNG, LGI4, LIFR, LIMK2, LINGO1, LIPG, LIPJ, LMAN1, LMX1A, LOXL4, LPAR2, LPGAT1, LPIN2, LPIN3, LRATD2, LRIG2, LRRFIP2, LSG1, LSR, LTBP1, LUC7L3, LXN, LY6G6C, LYPD1, LYPD3, LYRM4, M6PR, MAEA, MAIP1, MAP1A, MAP3K21, MAP4K5, MAPK3, MAPK4, MARCHF11, MARS1, MARVELD1, MAST3, MAT2B, MATCAP1, MAU2, MAZ, MBD1, MBP, MC1R, MC5R, MCF2L2, MCFD2, MCM10, MCM5, MCPH1, MDP1, MEAF6, MED13, MED20, MEF2A, MEGF10, MELTF, MET, METTL25, METTL8, MEX3B, MGRN1, MICAL1, MICU3, MIEN1, MISP3, MLST8, MLXIP, MMP11, MMP14, MNT, MOCOS, MOK, MOSMO, MPDU1, MPIG6B, MRFAP1L1, MRM1, MROH1, MRPL17, MRPL23, MRPL34, MRPL38, MRPL53, MRPS24, MSH2, MSL3, MST1, MTERF1, MTF1, MTG1, MTHFD1L, MTHFS, MTMR3, MTMR7, MTUS1, MUC1, MUS81, MXI1, MYBPC2, MYH11, MYLK, MYO1B, MYO1D, MYOF, MYOZ1, N4BP2L2, NAA11, NAA20, NAA60, NAB1, NAB2, NADSYN1, NALF1, NAMPT, NARS1, NCAPG, NCBP1, NCKAP5, NCOR1, NDC1, NDFIP2, NDUFA10, NDUFAF3, NDUFB2, NDUFC1, NDUFS3, NECTIN2, NEGR1, NEIL2, NEK8, NEMF, NEO1, NETO2, NFATC3, NFKB2, NFKBIE, NFKBIL1, NFU1, NFYB, NHERF1, NHSL1, NID1, NINJ1, NIPAL1, NIPSNAP2, NISCH, NKAIN1, NKX2-5, NLE1, NOB1, NOG, NOL3, NOP14, NOP53, NOTUM, NPTX2, NQO2, NR1D2, NR4A1, NR6A1, NRAP, NRBP1, NREP, NRG1, NRIP3, NRP1, NRTN, NRXN2, NSDHL, NSFL1C, NSMAF, NSUN3, NT5DC1, NT5E, NTN1, NTRK1, NUB1, NUCKS1, NUP50, NXN, NXNL2, NYAP1, NYX, OAT, OCRL, ODR4, OLFML2A, OLFML3, OLIG2, ONECUT3, OTULINL, OTX1, OXTR, P2RX4, P3H2, P3H4, P4HA2, PABPC4, PACSIN3, PAM16, PANK2, PAPOLA, PAPOLG, PAQR9, PBX3, PCDH1, PCED1B, PCGF3, PCIF1, PCNX1, PCP4, PCSK2, PCSK7, PDE12, PDE2A, PDE5A, PDE6D, PDGFD, PDGFRL, PDHA1, PDIA4, PDIA5, PDZD9, PEG3, PEX7, PFDN5, PFKFB3, PHACTR3, PHC1, PHC3, PHF1, PHF19, PHLDB3, PIGC, PIGL, PIGO, PIGT, PIK3R5, PILRA, PITPNA, PJVK, PKD2, PKN2, PKN3, PKNOX1, PLCD3, PLD1, PLEC, PLEKHA5, PLEKHM3, PLK2, PLK3, PLOD2, PLPP1, PLPP4, PLPP5, PLPP7, PLXNC1, PM20D1, PMS2, PNMA8A, PNPLA2, POC1B, POLA1, POLR3A, POM121L2, POMGNT1, POU2F1, PPA2, PPAN, PPARA, PPIB, PPIP5K1, PPIP5K2, PPM1J, PPM1M, PPP1R3B, PPT2, PRDM13, PRDM6, PREP, PRICKLE1, PRKAG2, PRKD1, PRKRA, PROSER2, PRPF40B, PRRT1, PSMB9, PSMC6, PSMD6, PSMD8, PTH2R, PTMA, PTPN3, PTPRK, PTPRS, PUM2, PUS7, PXN, QPCT, QPCTL, QRICH2, RAB1B, RAB20, RAB21, RAB26, RAB33B, RAB3A, RAB3IP, RAB5IF, RABGGTA, RAD52, RAF1, RAI1, RANBP9, RAP1A, RAP1GAP2, RARRES1, RASEF, RASGEF1C, RASGRF1, RASSF5, RBM12, RBM15B, RBM17, RBM7, RBMS3, RBP1, RBPMS2, RBX1, RCBTB2, RCC1, RCOR2, RDH16, RDM1, RDX, REEP3, REL, RELB, RELL1, RETREG2, REV1, REX1BD, REXO1, RFC4, RFFL, RFX5, RGP1, RHEX, RHOBTB1, RHOBTB3, RHOC, RHOT2, RHOV, RHPN1, RIC8A, RIC8B, RIOX2, RIPPLY2, RIT1, RMDN2, RNF123, RNF14, RNF2, RNF214, RNF215, RNF7, RNLS, ROR2, RP9, RPIA, RPL10A, RPL11, RPL13, RPL26, RPL36, RPL36A, RPL39, RPL7L1, RPLP2, RPP14, RPS23, RPS24, RPS6KA4, RPS9, RSBN1L, RTL9, RTN4R, RTN4RL2, RUVBL1, RUVBL2, RWDD3, RXFP3, S100A12, S100B, SAAL1, SAMD4A, SAMD4B, SAMD8, SAP25, SASH1, SAXO1, SBF1, SCAF11, SCAI, SCARA5, SCCPDH, SCG3, SCMH1, SDE2, SEC23B, SEC61A2, SEC62, SEL1L3, SEMA3C, SERTAD1, SERTAD4, SESTD1, SEZ6L, SGCE, SGO1, SH2B3, SH2D4A, SH3BGRL3, SH3GL1, SH3GLB1, SHB, SHC3, SHKBP1, SHLD2, SINHCAF, SLC16A11, SLC22A23, SLC22A4, SLC22A5, SLC25A22, SLC25A38, SLC25A39, SLC25A40, SLC26A4, SLC27A2, SLC29A2, SLC2A11, SLC2A13, SLC2A4RG, SLC30A1, SLC30A9, SLC31A2, SLC35B1, SLC35B2, SLC35E2B, SLC35H1, SLC36A1, SLC38A10, SLC39A7, SLC44A2, SLC44A4, SLC4A9, SLC7A7, SLC7A8, SLC9A5, SLIRP, SMARCD3, SMG8, SMIM20, SMIM32, SMUG1, SNAPC2, SNRPD2, SNTB2, SNX15, SNX19, SNX30, SOAT2, SOCS1, SOCS2, SOCS3, SORL1, SOST, SOWAHB, SOWAHD, SP1, SP5, SPAG4, SPATA2L, SPEF2, SPOCD1, SPR, SPRY1, SRCIN1, SRGAP1, SRPRA, SRPX, SRRM4, SRRT, SRSF9, SSBP4, SSH2, SSH3, SSU72, STAC, STARD3NL, STK17A, STK24, STK38, STK39, STK40, STOX1, STRN, STX10, STX18, STX5, STXBP3, STXBP5, SUCLG2, SUGP1, SUOX, SUPT16H, SUSD2, SYNGR2, SYPL2, SYT2, SYT8, TACC1, TADA2B, TAF1B, TAFA5, TAGLN, TANK, TAP1, TASOR, TAX1BP1, TBC1D10B, TBC1D2, TBC1D24, TBC1D4, TBKBP1, TBX3, TCAF2, TCEANC2, TCF20, TCFL5, TCHP, TEF, TERF2IP, TES, TEX10, THBS1, THRB, TICAM1, TIMM22, TIMM44, TIMM50, TINAG, TIPARP, TKFC, TLCD1, TLCD3B, TM2D3, TM7SF2, TMCC3, TMEFF2, TMEM141, TMEM165, TMEM170A, TMEM187, TMEM231, TMEM240, TMEM242, TMEM268, TMEM270, TMEM43, TMEM44, TMEM51, TMEM59, TMF1, TMOD1, TMPO, TMPRSS12, TMTC2, TNNC1, TNS1, TOM1L1, TOMM20L, TOMM5, TOR2A, TOX, TP53, TPBG, TPD52L2, TRAM1, TRAPPC10, TRARG1, TREX1, TRIL, TRIM21, TRIM28, TRIM34, TRIM37, TRIM52, TRIM67, TRIQK, TRMO, TRNT1, TRPC6, TSC22D2, TSHR, TSLIG3C, TSSK3, TTC9C, TTYH1, TTYH2, TWSG1, TYW5, UAP1, UBA1, UBA3, UBA5, UBALD1, UBE2D3, UBE2Q2, UBE2R2, UBL5, UBP1, UBR7, UBTD2, UBTF, UCP2, UGDH, UGGT2, UNC119B, UNC13B, UNC5C, UQCRC1, URGCP, USF2, USP12, USP47, UTP3, UVSSA, VAMP2, VAMP4, VAV3, VEZT, VGLL2, VHL, VMA22, VPS36, VPS37D, VPS4A, VSIG2, VWC2L, VWCE, WDFY2, WDR1, WDR41, WDR6, WDR81, WDR82, WDR87, WFIKKN2, WHRN, WNK2, WRAP53, WWC1, XXYLT1, YARS1, YBX2, YPEL2, ZBTB11, ZBTB12, ZBTB39, ZC3H10, ZC3H15, ZDHHC1, ZDHHC14, ZFP28, ZFX, ZMYM2, ZMYM4, ZMYND15, ZNF182, ZNF212, ZNF248, ZNF3, ZNF304, ZNF335, ZNF341, ZNF385A, ZNF397, ZNF438, ZNF446, ZNF48, ZNF502, ZNF521, ZNF574, ZNF582, ZNF593, ZNF619, ZNF667, ZNF687, ZNF740, ZPBP, ZPR1, ZSCAN2, ZSWIM8, ZZZ3

Column: 41467_2020_18508_MOESM11_ESM.xlsx-ICM_CTCF-Unnamed_2
Caption: they translocate into the nucleus at the early 1-cell stage in mice39 and the 4-to-**8**  Supplementary Data 8
Genes (1299): ABCA4, ABCB8, ABCC5, ABCF3, ABHD11, ABHD8, ABI1, ABL1, ABLIM3, ABR, ABRAXAS1, ABTB3, ACAA2, ACACA, ACAD11, ACBD4, ACCS, ACHE, ACP2, ACP7, ACVR1B, ADAM15, ADAM17, ADAM8, ADAMTSL4, ADRA1A, ADRA1D, AGAP2, AGFG1, AHCYL2, AIDA, AIMP2, AKAP12, AKTIP, ALAD, ALDOA, ALG5, ALKBH1, ALOXE3, AMD1, AMDHD1, AMER2, AMIGO2, AMMECR1L, ANKH, ANKRD12, ANKRD13B, ANKRD34C, ANKRD50, ANKRD6, ANO9, ANTXR1, AP5B1, APBA1, APBB2, APH1A, AQP7, AQP7B, ARF1, ARHGAP21, ARHGAP29, ARHGDIA, ARHGEF12, ARHGEF17, ARHGEF3, ARHGEF38, ARHGEF40, ARK2N, ARL14EPL, ARL2, ARL4A, ARL8B, ARMC5, ARPC3, ARTN, ASB16, ASF1A, ASF1B, ASH2L, ASIC1, ASTN2, ATF3, ATG13, ATG2A, ATOSA, ATOSB, ATP2B1, ATP2C1, ATP5F1D, ATP6V0A1, ATP6V0D2, ATP8A2, ATP8B1, ATPAF1, AXL, AZI2, B4GALT6, BANP, BASP1, BAZ1A, BAZ2A, BCKDK, BCL6B, BCL7A, BCL7C, BEND7, BET1L, BHLHE23, BICC1, BIRC6, BMP1, BNIP1, BOD1L1, BOLA3, BORCS5, BPIFC, BRD3, BRMS1L, BROX, BSND, BST1, BST2, BTBD3, BYSL, BZW1, C11orf16, C11orf71, C19orf85, C1QBP, C1QC, C1QL3, C1QL4, C1orf105, C1orf52, C2CD4D, C2CD5, C3orf18, C3orf49, C6orf62, CA11, CA2, CACHD1, CACNA1H, CACNB2, CADM1, CALB2, CALML4, CAMK2N2, CAP1, CAPN11, CAPN5, CAPRIN2, CASK, CASZ1, CAV1, CAV2, CBFA2T3, CBLL1, CBLN2, CBX5, CBY2, CC2D1B, CCDC102A, CCDC126, CCDC183, CCDC3, CCDC42, CCDC59, CCDC88C, CCDC91, CCIN, CCNE2, CCNJ, CCSAP, CCT4, CD14, CD164, CD2BP2, CD47, CD99L2, CDC37, CDC42BPG, CDC42EP2, CDC42SE2, CDH2, CDH6, CDIPT, CDK14, CDK19, CDK9, CDPF1, CDS1, CDYL, CEACAM4, CELF1, CELSR3, CEMIP2, CENATAC, CEP120, CEP135, CEP78, CETN2, CFAP251, CFAP276, CFL1, CHCHD4, CHD1L, CHD9, CHMP4A, CHORDC1, CHST7, CHST9, CHSY3, CIART, CIB2, CISH, CITED1, CKAP4, CLDN10, CLIC3, CLN6, CLTB, CMTM4, CNNM3, CNOT6L, CNPPD1, CNTRL, COMTD1, COPB1, COQ10B, COQ2, COX14, COX15, COX20, COX4I2, COX6A1, COXFA4L2, COXFA4L3, CPNE1, CPNE7, CPNE9, CPPED1, CPSF6, CRHR2, CRYBA2, CRYBB2, CSAD, CSE1L, CSK, CST9L, CTBP2, CTDSPL2, CTF1, CTNNBIP1, CUEDC2, CUTC, CUX2, CWF19L1, CXCL16, CYB561D1, CYBC1, CYP24A1, CYP2S1, CYRIB, CYS1, DAB1, DACT1, DBF4, DCAF12L2, DCAF15, DCAF17, DCTN1, DDX20, DDX59, DEGS2, DELE1, DENND5A, DHRS13, DHRS4, DHRS4L2, DHX30, DHX32, DIO3, DIPK2A, DLG5, DMKN, DMRT3, DNAH17, DNAH2, DNAJC11, DNAJC5, DNASE2, DNM2, DNMT3B, DNPH1, DOCK5, DOP1A, DPP3, DRC8, DRD1, DSEL, DTWD1, DUOX1, DUOXA1, DUS3L, DUSP23, DYRK3, ECD, ECHDC2, EDN3, EDNRA, EEF1AKMT3, EEF1E1, EEPD1, EFCAB12, EFNB2, EGLN1, EHBP1L1, EHD3, EIF3G, ELN, ELOB, ELOVL2, ELOVL5, ELOVL7, ELP3, ENOX2, ENPP2, ENPP4, EOMES, EP300, EPB41L2, EPHA10, EPHA4, EPRS1, ERC1, ERICH4, ERICH6, ESS2, EXO1, EXOC3L2, EXOSC10, EXOSC3, EXOSC8, F2R, F3, FAAH, FADS3, FAF2, FAIM, FAM135B, FAM149A, FAM149B1, FAM171A2, FAM199X, FAM219B, FAM229A, FAM241B, FAM32A, FAM3C, FAM50A, FAM76A, FAM78B, FANCL, FANK1, FAXC, FBXL17, FBXL5, FBXO11, FBXO22, FBXO27, FBXO3, FBXO33, FBXO34, FBXO36, FBXO4, FBXO41, FERMT3, FFAR3, FGD6, FGF1, FGF18, FGFR3, FHIP1A, FHIP2A, FHOD1, FIG4, FIS1, FKBP10, FKBP1A, FKBP1C, FLAD1, FLNB, FMNL1, FOXA2, FOXK1, FOXRED1, FOXS1, FREM2, FTL, FXN, FZD4, G3BP1, GABRA4, GALE, GALR1, GALR3, GANAB, GBA2, GBX2, GCG, GCNT3, GDI1, GEMIN5, GFI1, GGA1, GGT6, GHR, GIN1, GINM1, GINS4, GIT1, GKAP1, GLTP, GLUD1, GLUD2, GM2A, GNA14, GNG3, GOLGA1, GOLPH3L, GON7, GOSR1, GPBP1, GPC1, GPC5, GPHN, GPR3, GPR42, GPX7, GRB10, GRK4, GSAP, GTF2IRD1, GUCY2D, GUSB, GYS1, H2BC3, H3-3A, HARBI1, HARS1, HARS2, HAUS4, HAX1, HCFC1, HCN3, HDAC10, HDAC11, HDHD5, HEMK1, HEMK2, HENMT1, HEY1, HFM1, HGH1, HHIP, HMGN4, HMX1, HNRNPA1, HNRNPH1, HNRNPH3, HNRNPLL, HNRNPUL1, HNRNPUL2, HOXA5, HOXC4, HOXD12, HPS3, HS3ST1, HS3ST2, HS3ST3A1, HTR1A, HTR1D, HUNK, HYI, IDE, IDH1, IER2, IFFO2, IFNGR1, IFT52, IFT88, IGF2BP2, IGSF9, IKBIP, IL12B, IL15RA, IL17RC, IL19, IL1RAP, ILDR1, ILF2, IMP4, IMPA2, INAFM1, INPP1, INPP5E, INPPL1, INSM2, INSRR, INTS1, INTS10, INTS6, IQCK, ISCU, ITFG2, ITGA9, ITLN1, ITPK1, ITPR2, IZUMO1, JAM2, JAZF1, JPH1, JUN, JUP, KANSL1, KAT2A, KAT5, KAT6B, KATNBL1, KBTBD4, KCNA3, KCNB1, KCNC4, KCND2, KCNH4, KCNIP3, KCNMB3, KCTD5, KCTD7, KCTD8, KDM5A, KDM7A, KDSR, KGD4, KHDRBS1, KHSRP, KIAA0408, KIAA1671, KIDINS220, KIF18B, KIF22, KIF26A, KIF2B, KLC3, KLF14, KLF16, KLHL7, KMT2B, KMT5C, KNOP1, KPNA7, KRAS, KRT1, LAMC3, LAT2, LCP1, LDLRAD4, LFNG, LGI4, LIFR, LIMK2, LINGO1, LIPG, LIPJ, LMAN1, LMX1A, LOC102724159, LOC102724200, LOC112694756, LOC730098, LOXL4, LPAR2, LPGAT1, LPIN2, LPIN3, LRATD2, LRIG2, LRRFIP2, LSG1, LSR, LTBP1, LUC7L3, LXN, LY6G6C, LYPD1, LYPD3, M6PR, MAEA, MAIP1, MAP1A, MAP3K21, MAP4K5, MAP7D3, MAPK3, MAPK4, MARCHF11, MARS1, MARVELD1, MAST3, MAT2B, MATCAP1, MAU2, MAZ, MBD1, MBP, MC1R, MC5R, MCF2L2, MCFD2, MCM10, MCM5, MCPH1, MDP1, MEAF6, MED13, MED20, MEF2A, MEGF10, MELTF, MET, METTL25, METTL8, MEX3B, MGRN1, MICAL1, MICU3, MIEN1, MISP3, MLST8, MLXIP, MMP11, MMP14, MNT, MOCOS, MOK, MOSMO, MPDU1, MPIG6B, MRFAP1, MRFAP1L1, MRFAP1L2, MRM1, MROH1, MRPL17, MRPL23, MRPL34, MRPL38, MRPL53, MRPS24, MSH2, MSL3, MST1, MTERF1, MTF1, MTG1, MTHFD1L, MTHFS, MTMR3, MTMR7, MTUS1, MUC1, MUS81, MXI1, MYBPC2, MYH11, MYLK, MYO1B, MYO1D, MYOF, MYOZ1, N4BP2L2, NAA11, NAA20, NAA60, NAB1, NAB2, NADSYN1, NALF1, NAMPT, NARS1, NCAPG, NCBP1, NCKAP5, NCOR1, NDC1, NDFIP2, NDUFA10, NDUFAF3, NDUFB2, NDUFC1, NDUFS3, NECTIN2, NEDD8-MDP1, NEGR1, NEIL2, NEK8, NEMF, NEO1, NETO2, NFATC3, NFKB2, NFKBIE, NFKBIL1, NFU1, NFYB, NHERF1, NHSL1, NID1, NINJ1, NIPAL1, NIPSNAP2, NISCH, NKAIN1, NKX2-5, NLE1, NOB1, NOG, NOL3, NOP14, NOP53, NOTUM, NPTX2, NQO2, NR1D2, NR4A1, NR6A1, NRAP, NRBP1, NREP, NRG1, NRIP3, NRP1, NRTN, NRXN2, NSDHL, NSFL1C, NSMAF, NSUN3, NT5DC1, NT5E, NTN1, NTRK1, NUB1, NUCKS1, NUP50, NXN, NXNL2, NYAP1, NYX, OAT, OCRL, ODR4, OLFML2A, OLFML3, OLIG2, ONECUT3, OR52R1, OTULINL, OTX1, OXTR, P2RX4, P3H2, P3H4, P4HA2, PABPC4, PACSIN3, PAM16, PANK2, PAPOLA, PAPOLG, PAQR9, PBX3, PCDH1, PCED1B, PCGF3, PCIF1, PCNX1, PCP4, PCSK2, PCSK7, PDE12, PDE2A, PDE5A, PDE6D, PDGFD, PDGFRL, PDHA1, PDIA4, PDIA5, PDZD9, PEG3, PER3, PEX7, PFDN5, PFKFB3, PHACTR3, PHC1, PHC3, PHF1, PHF19, PHLDB3, PIGC, PIGL, PIGO, PIGT, PIK3R5, PITPNA, PJVK, PKD2, PKN2, PKN3, PKNOX1, PLCD3, PLD1, PLEC, PLEKHA5, PLEKHM3, PLK2, PLK3, PLOD2, PLPP1, PLPP4, PLPP5, PLPP7, PLXNC1, PM20D1, PMS2, PNMA8A, PNPLA2, POC1B, POLA1, POLR3A, POM121L2, POMGNT1, POU2AF2, POU2F1, PPA2, PPAN, PPAN-P2RY11, PPARA, PPIB, PPIP5K1, PPIP5K2, PPM1J, PPM1M, PPP1R3B, PPT2, PRDM13, PRDM6, PREP, PRICKLE1, PRKAG2, PRKD1, PRKRA, PROSER2, PRPF40B, PRR23A, PRR23B, PRR23C, PRRT1, PRSS41, PRSS50, PSMB9, PSMC6, PSMD6, PSMD8, PTH2R, PTMA, PTPN3, PTPRK, PTPRS, PUM2, PUS7, PWP2, PXN, QPCT, QPCTL, QRICH2, RAB1B, RAB20, RAB21, RAB26, RAB33B, RAB3A, RAB3IP, RABGGTA, RAD52, RAET1G, RAET1L, RAF1, RAI1, RANBP9, RAP1A, RAP1GAP2, RARRES1, RASEF, RASGEF1C, RASGRF1, RASSF5, RBM12, RBM15B, RBM17, RBM7, RBMS3, RBP1, RBPMS2, RBX1, RCBTB2, RCC1, RCOR2, RDH16, RDM1, RDX, REEP3, REL, RELB, RELL1, RETREG2, REV1, REX1BD, REXO1, RFC4, RFX5, RGP1, RHEX, RHOBTB1, RHOBTB3, RHOC, RHOT2, RHOV, RHPN1, RIC8A, RIC8B, RIMBP3, RIMBP3B, RIMBP3C, RIOX2, RIPPLY2, RIT1, RNF123, RNF14, RNF2, RNF214, RNF215, RNF7, RNLS, ROR2, RPGR, RPIA, RPL11, RPL13, RPL26, RPL36A-HNRNPH2, RPL7L1, RPLP2, RPP14, RPS12, RPS23, RPS24, RPS6KA4, RPS9, RSBN1L, RTL9, RTN4R, RTN4RL2, RUVBL1, RUVBL2, RWDD3, RXFP3, S100A12, S100B, SAAL1, SAMD4A, SAMD4B, SAMD8, SAP25, SASH1, SAXO1, SBF1, SCAF11, SCAI, SCARA5, SCCPDH, SCG3, SCMH1, SDE2, SEC23B, SEC61A2, SEC62, SEL1L3, SEMA3C, SERTAD1, SERTAD4, SESTD1, SEZ6L, SGCE, SGO1, SH2B3, SH2D4A, SH3BGRL3, SH3GL1, SH3GLB1, SHB, SHC3, SHKBP1, SHLD2, SINHCAF, SLC16A11, SLC22A23, SLC22A4, SLC25A22, SLC25A38, SLC25A39, SLC25A40, SLC26A4, SLC27A2, SLC29A2, SLC2A11, SLC2A13, SLC2A4RG, SLC30A1, SLC30A9, SLC31A2, SLC35B1, SLC35B2, SLC35E2B, SLC35H1, SLC36A1, SLC38A10, SLC39A7, SLC44A2, SLC44A4, SLC4A9, SLC7A7, SLC7A8, SLC9A5, SMARCD3, SMG8, SMIM20, SMIM32, SMUG1, SNAPC2, SNTB2, SNX15, SNX19, SNX30, SOAT2, SOCS1, SOCS2, SOCS3, SORL1, SOST, SOWAHB, SOWAHD, SP1, SP5, SPAG1, SPAG4, SPATA2L, SPEF2, SPIN3, SPOCD1, SPR, SPRY1, SRCIN1, SRGAP1, SRPRA, SRPX, SRRM4, SRRT, SRSF9, SSBP4, SSH2, SSH3, SSU72, ST20-MTHFS, STAC, STARD3NL, STK17A, STK39, STK40, STOX1, STRN, STX10, STX18, STX5, STXBP3, STXBP5, SUCLG2, SUGP1, SUOX, SUPT16H, SUSD2, SYNGR2, SYPL2, SYT2, SYT8, TACC1, TADA2B, TAF1B, TAFA5, TAGLN, TANK, TAP1, TASOR, TATDN2, TAX1BP1, TBC1D10B, TBC1D2, TBC1D4, TBKBP1, TBX3, TCAF2, TCEANC2, TCF20, TCFL5, TCL1B, TEF, TERF2IP, TES, TEX10, TGIF2-RAB5IF, THBS1, THRB, TIMM22, TIMM44, TIMM50, TINAG, TIPARP, TKFC, TLCD1, TLCD3B, TM2D3, TM7SF2, TMCC3, TMEFF2, TMEM141, TMEM165, TMEM187, TMEM231, TMEM240, TMEM242, TMEM268, TMEM270, TMEM43, TMEM44, TMEM51, TMEM59, TMF1, TMOD1, TMPO, TMPRSS12, TMTC2, TNNC1, TNS1, TOM1L1, TOMM20L, TOR2A, TOX, TP53, TPBG, TPD52L2, TRAM1, TRAPPC10, TRARG1, TREX1, TRIL, TRIM21, TRIM28, TRIM34, TRIM37, TRIM5, TRIM52, TRIM6-TRIM34, TRIM67, TRIQK, TRMO, TRNT1, TRPC6, TSC22D2, TSHR, TSLIG3C, TSSK3, TTC9C, TTYH1, TTYH2, TWSG1, TYMS, TYW5, UAP1, UBA1, UBA3, UBA5, UBE2D3, UBE2Q2, UBE2R2, UBL5, UBP1, UBR7, UBTD2, UBTF, UCP2, UGDH, UGGT2, ULBP1, ULBP2, ULBP3, UNC119B, UNC13B, UNC5C, UQCRC1, URGCP, USF2, USP12, USP47, UTP3, UVSSA, VAMP2, VAMP4, VAV3, VEZT, VGLL2, VHL, VHLL, VMA22, VPS36, VPS37D, VPS4A, VSIG2, VWC2L, VWCE, WDFY2, WDR1, WDR41, WDR6, WDR81, WDR82, WDR87, WFDC10B, WFIKKN2, WHRN, WNK2, WRAP53, WWC1, XXYLT1, YARS1, YBX2, YPEL2, ZBTB11, ZBTB12, ZBTB39, ZC3H10, ZC3H15, ZDHHC1, ZDHHC14, ZFP28, ZFP92, ZFX, ZFY, ZMYM2, ZMYM4, ZMYND15, ZNF182, ZNF212, ZNF248, ZNF3, ZNF304, ZNF335, ZNF341, ZNF385A, ZNF438, ZNF446, ZNF48, ZNF501, ZNF521, ZNF574, ZNF582, ZNF593, ZNF619, ZNF667, ZNF687, ZNF740, ZPBP, ZPR1, ZSCAN2, ZSWIM8, ZZZ3

Column: 41467_2020_18508_MOESM11_ESM.xlsx-ICM_CTCF-Unnamed_3
Caption: they translocate into the nucleus at the early 1-cell stage in mice39 and the 4-to-**8**  Supplementary Data 8
Genes (1292): ABCA4, ABCB8, ABCC5, ABCF3, ABHD11, ABHD8, ABI1, ABL1, ABLIM3, ABR, ABRAXAS1, ABTB3, ACAA2, ACACA, ACAD11, ACBD4, ACCS, ACHE, ACP2, ACP7, ACVR1B, ADAM15, ADAM17, ADAM8, ADAMTSL4, ADRA1A, ADRA1D, AGAP2, AGFG1, AHCYL2, AIDA, AIMP2, AKAP12, AKTIP, ALAD, ALDOA, ALG5, ALKBH1, ALOXE3, AMD1, AMDHD1, AMER2, AMIGO2, AMMECR1L, ANKH, ANKRD12, ANKRD13B, ANKRD34C, ANKRD50, ANKRD6, ANO9, ANTXR1, AP5B1, APBA1, APBB2, APH1A, AQP7, ARF1, ARHGAP21, ARHGAP29, ARHGDIA, ARHGEF12, ARHGEF17, ARHGEF3, ARHGEF38, ARHGEF40, ARK2N, ARL14EPL, ARL2, ARL4A, ARL8B, ARMC5, ARPC3, ARTN, ASB16, ASF1A, ASF1B, ASH2L, ASIC1, ASTN2, ATF3, ATG13, ATG2A, ATOSA, ATOSB, ATP2B1, ATP2C1, ATP5F1D, ATP6V0A1, ATP6V0D2, ATP8A2, ATP8B1, ATPAF1, AXL, AZI2, B4GALT6, BANP, BASP1, BAZ1A, BAZ2A, BCKDK, BCL6B, BCL7A, BCL7C, BEND7, BET1L, BHLHE23, BICC1, BIRC6, BMP1, BNIP1, BOD1L1, BOLA3, BORCS5, BPIFC, BRD3, BRMS1L, BROX, BSND, BST1, BST2, BTBD3, BYSL, BZW1, C11orf16, C11orf71, C19orf85, C1QBP, C1QC, C1QL3, C1QL4, C1orf105, C1orf52, C2CD4D, C2CD5, C3orf18, C3orf49, C6orf62, CA11, CA2, CACHD1, CACNA1H, CACNB2, CADM1, CALB2, CALML4, CAMK2N2, CAP1, CAPN11, CAPN5, CAPRIN2, CASK, CASZ1, CAV1, CAV2, CBFA2T3, CBLL1, CBLN2, CBX5, CBY2, CC2D1B, CCDC102A, CCDC126, CCDC183, CCDC3, CCDC42, CCDC59, CCDC88C, CCDC91, CCIN, CCNE2, CCNJ, CCSAP, CCT4, CD14, CD164, CD2BP2, CD47, CD99L2, CDC37, CDC42BPG, CDC42EP2, CDC42SE2, CDH2, CDH6, CDIPT, CDK14, CDK19, CDK9, CDPF1, CDS1, CDYL, CEACAM4, CELF1, CELSR3, CEMIP2, CENATAC, CEP120, CEP135, CEP78, CETN2, CFAP251, CFAP276, CFL1, CHCHD4, CHD1L, CHD9, CHMP4A, CHORDC1, CHST7, CHST9, CHSY3, CIART, CIB2, CISH, CITED1, CKAP4, CLDN10, CLIC3, CLN6, CLTB, CMTM4, CNNM3, CNOT6L, CNPPD1, CNTRL, COMTD1, COPB1, COQ10B, COQ2, COX14, COX15, COX20, COX4I2, COX6A1, COXFA4L2, COXFA4L3, CPNE1, CPNE7, CPNE9, CPPED1, CPSF6, CRHR2, CRYBA2, CRYBB2, CSAD, CSE1L, CSK, CST9L, CTBP2, CTDSPL2, CTF1, CTNNBIP1, CUEDC2, CUTC, CUX2, CWF19L1, CXCL16, CYB561D1, CYBC1, CYP24A1, CYP2S1, CYRIB, CYS1, DAB1, DACT1, DBF4, DCAF12L2, DCAF15, DCAF17, DCTN1, DDX20, DDX59, DEGS2, DELE1, DENND5A, DHRS13, DHRS4, DHRS4L2, DHX30, DHX32, DIO3, DIPK2A, DLG5, DMKN, DMRT3, DNAH17, DNAH2, DNAJC11, DNAJC5, DNASE2, DNM2, DNMT3B, DNPH1, DOCK5, DOP1A, DPP3, DRC8, DRD1, DSEL, DTWD1, DUOX1, DUOXA1, DUS3L, DUSP23, DYRK3, ECD, ECHDC2, EDN3, EDNRA, EEF1AKMT3, EEF1E1, EEPD1, EFCAB12, EFNB2, EGLN1, EHBP1L1, EHD3, EIF3G, ELN, ELOB, ELOVL2, ELOVL5, ELOVL7, ELP3, ENOX2, ENPP2, ENPP4, EOMES, EP300, EPB41L2, EPHA10, EPHA4, EPRS1, ERC1, ERICH4, ERICH6, ESS2, EXO1, EXOC3L2, EXOSC10, EXOSC3, EXOSC8, F2R, F3, FAAH, FADS3, FAF2, FAIM, FAM135B, FAM149A, FAM149B1, FAM171A2, FAM199X, FAM219B, FAM229A, FAM241B, FAM32A, FAM3C, FAM50A, FAM76A, FAM78B, FANCL, FANK1, FAXC, FBXL17, FBXL5, FBXO11, FBXO22, FBXO27, FBXO3, FBXO33, FBXO34, FBXO36, FBXO4, FBXO41, FERMT3, FFAR3, FGD6, FGF1, FGF18, FGFR3, FHIP1A, FHIP2A, FHOD1, FIG4, FIS1, FKBP10, FKBP1A, FKBP1C, FLAD1, FLNB, FMNL1, FOXA2, FOXK1, FOXRED1, FOXS1, FREM2, FTL, FXN, FZD4, G3BP1, GABRA4, GALE, GALR1, GALR3, GANAB, GBA2, GBX2, GCG, GCNT3, GDI1, GEMIN5, GFI1, GGA1, GGT6, GHR, GIN1, GINM1, GINS4, GIT1, GKAP1, GLTP, GLUD1, GLUD2, GM2A, GNA14, GNG3, GOLGA1, GOLPH3L, GON7, GOSR1, GPBP1, GPC1, GPC5, GPHN, GPR3, GPR42, GPX7, GRB10, GRK4, GSAP, GTF2IRD1, GUCY2D, GUSB, GYS1, H2BC3, H3-3A, HARBI1, HARS1, HARS2, HAUS4, HAX1, HCFC1, HCN3, HDAC10, HDAC11, HDHD5, HEMK1, HEMK2, HENMT1, HEY1, HFM1, HGH1, HHIP, HMGN4, HMX1, HNRNPA1, HNRNPH1, HNRNPH3, HNRNPLL, HNRNPUL1, HNRNPUL2, HOXA5, HOXC4, HOXD12, HPS3, HS3ST1, HS3ST2, HS3ST3A1, HTR1A, HTR1D, HUNK, HYI, IDE, IDH1, IER2, IFFO2, IFNGR1, IFT52, IFT88, IGF2BP2, IGSF9, IKBIP, IL12B, IL15RA, IL17RC, IL19, IL1RAP, ILDR1, ILF2, IMP4, IMPA2, INAFM1, INPP1, INPP5E, INPPL1, INSM2, INSRR, INTS1, INTS10, INTS6, IQCK, ISCU, ITFG2, ITGA9, ITLN1, ITPK1, ITPR2, IZUMO1, JAM2, JAZF1, JPH1, JUN, JUP, KANSL1, KAT2A, KAT5, KAT6B, KATNBL1, KBTBD4, KCNA3, KCNB1, KCNC4, KCND2, KCNH4, KCNIP3, KCNMB3, KCTD5, KCTD7, KCTD8, KDM5A, KDM7A, KDSR, KGD4, KHDRBS1, KHSRP, KIAA0408, KIAA1671, KIDINS220, KIF18B, KIF22, KIF26A, KIF2B, KLC3, KLF14, KLF16, KLHL7, KMT2B, KMT5C, KNOP1, KPNA7, KRAS, KRT1, LAMC3, LAT2, LCP1, LDLRAD4, LFNG, LGI4, LIFR, LIMK2, LINGO1, LIPG, LIPJ, LMAN1, LMX1A, LOXL4, LPAR2, LPGAT1, LPIN2, LPIN3, LRATD2, LRIG2, LRRFIP2, LSG1, LSR, LTBP1, LUC7L3, LXN, LY6G6C, LYPD1, LYPD3, M6PR, MAEA, MAIP1, MAP1A, MAP3K21, MAP4K5, MAP7D3, MAPK3, MAPK4, MARCHF11, MARS1, MARVELD1, MAST3, MAT2B, MATCAP1, MAU2, MAZ, MBD1, MBP, MC1R, MC5R, MCF2L2, MCFD2, MCM10, MCM5, MCPH1, MDP1, MEAF6, MED13, MED20, MEF2A, MEGF10, MELTF, MET, METTL25, METTL8, MEX3B, MGRN1, MICAL1, MICU3, MIEN1, MISP3, MLST8, MLXIP, MMP11, MMP14, MNT, MOCOS, MOK, MOSMO, MPDU1, MPIG6B, MRFAP1, MRFAP1L1, MRM1, MROH1, MRPL17, MRPL23, MRPL34, MRPL38, MRPL53, MRPS24, MSH2, MSL3, MST1, MTERF1, MTF1, MTG1, MTHFD1L, MTHFS, MTMR3, MTMR7, MTUS1, MUC1, MUS81, MXI1, MYBPC2, MYH11, MYLK, MYO1B, MYO1D, MYOF, MYOZ1, N4BP2L2, NAA11, NAA20, NAA60, NAB1, NAB2, NADSYN1, NALF1, NAMPT, NARS1, NCAPG, NCBP1, NCKAP5, NCOR1, NDC1, NDFIP2, NDUFA10, NDUFAF3, NDUFB2, NDUFC1, NDUFS3, NECTIN2, NEDD8-MDP1, NEGR1, NEIL2, NEK8, NEMF, NEO1, NETO2, NFATC3, NFKB2, NFKBIE, NFKBIL1, NFU1, NFYB, NHERF1, NHSL1, NID1, NINJ1, NIPAL1, NIPSNAP2, NISCH, NKAIN1, NKX2-5, NLE1, NOB1, NOG, NOL3, NOP14, NOP53, NOTUM, NPTX2, NQO2, NR1D2, NR4A1, NR6A1, NRAP, NRBP1, NREP, NRG1, NRIP3, NRP1, NRTN, NRXN2, NSDHL, NSFL1C, NSMAF, NSUN3, NT5DC1, NT5E, NTN1, NTRK1, NUB1, NUCKS1, NUP50, NXN, NXNL2, NYAP1, NYX, OAT, OCRL, ODR4, OLFML2A, OLFML3, OLIG2, ONECUT3, OR52R1, OTULINL, OTX1, OXTR, P2RX4, P3H2, P3H4, P4HA2, PABPC4, PACSIN3, PAM16, PANK2, PAPOLA, PAPOLG, PAQR9, PBX3, PCDH1, PCED1B, PCGF3, PCIF1, PCNX1, PCP4, PCSK2, PCSK7, PDE12, PDE2A, PDE5A, PDE6D, PDGFD, PDGFRL, PDHA1, PDIA4, PDIA5, PDZD9, PEG3, PER3, PEX7, PFDN5, PFKFB3, PHACTR3, PHC1, PHC3, PHF1, PHF19, PHLDB3, PIGC, PIGL, PIGO, PIGT, PIK3R5, PITPNA, PJVK, PKD2, PKN2, PKN3, PKNOX1, PLCD3, PLD1, PLEC, PLEKHA5, PLEKHM3, PLK2, PLK3, PLOD2, PLPP1, PLPP4, PLPP5, PLPP7, PLXNC1, PM20D1, PMS2, PNMA8A, PNPLA2, POC1B, POLA1, POLR3A, POM121L2, POMGNT1, POU2AF2, POU2F1, PPA2, PPAN, PPAN-P2RY11, PPARA, PPIB, PPIP5K1, PPIP5K2, PPM1J, PPM1M, PPP1R3B, PPT2, PRDM13, PRDM6, PREP, PRICKLE1, PRKAG2, PRKD1, PRKRA, PROSER2, PRPF40B, PRR23A, PRR23B, PRR23C, PRRT1, PRSS41, PRSS50, PSMB9, PSMC6, PSMD6, PSMD8, PTH2R, PTMA, PTPN3, PTPRK, PTPRS, PUM2, PUS7, PWP2, PXN, QPCT, QPCTL, QRICH2, RAB1B, RAB20, RAB21, RAB26, RAB33B, RAB3A, RAB3IP, RABGGTA, RAD52, RAET1G, RAET1L, RAF1, RAI1, RANBP9, RAP1A, RAP1GAP2, RARRES1, RASEF, RASGEF1C, RASGRF1, RASSF5, RBM12, RBM15B, RBM17, RBM7, RBMS3, RBP1, RBPMS2, RBX1, RCBTB2, RCC1, RCOR2, RDH16, RDM1, RDX, REEP3, REL, RELB, RELL1, RETREG2, REV1, REX1BD, REXO1, RFC4, RFX5, RGP1, RHEX, RHOBTB1, RHOBTB3, RHOC, RHOT2, RHOV, RHPN1, RIC8A, RIC8B, RIMBP3, RIMBP3B, RIMBP3C, RIOX2, RIPPLY2, RIT1, RNF123, RNF14, RNF2, RNF214, RNF215, RNF7, RNLS, ROR2, RPGR, RPIA, RPL11, RPL13, RPL26, RPL36A-HNRNPH2, RPL7L1, RPLP2, RPP14, RPS12, RPS23, RPS24, RPS6KA4, RPS9, RSBN1L, RTL9, RTN4R, RTN4RL2, RUVBL1, RUVBL2, RWDD3, RXFP3, S100A12, S100B, SAAL1, SAMD4A, SAMD4B, SAMD8, SAP25, SASH1, SAXO1, SBF1, SCAF11, SCAI, SCARA5, SCCPDH, SCG3, SCMH1, SDE2, SEC23B, SEC61A2, SEC62, SEL1L3, SEMA3C, SERTAD1, SERTAD4, SESTD1, SEZ6L, SGCE, SGO1, SH2B3, SH2D4A, SH3BGRL3, SH3GL1, SH3GLB1, SHB, SHC3, SHKBP1, SHLD2, SINHCAF, SLC16A11, SLC22A23, SLC22A4, SLC25A22, SLC25A38, SLC25A39, SLC25A40, SLC26A4, SLC27A2, SLC29A2, SLC2A11, SLC2A13, SLC2A4RG, SLC30A1, SLC30A9, SLC31A2, SLC35B1, SLC35B2, SLC35E2B, SLC35H1, SLC36A1, SLC38A10, SLC39A7, SLC44A2, SLC44A4, SLC4A9, SLC7A7, SLC7A8, SLC9A5, SMARCD3, SMG8, SMIM20, SMIM32, SMUG1, SNAPC2, SNTB2, SNX15, SNX19, SNX30, SOAT2, SOCS1, SOCS2, SOCS3, SORL1, SOST, SOWAHB, SOWAHD, SP1, SP5, SPAG1, SPAG4, SPATA2L, SPEF2, SPIN3, SPOCD1, SPR, SPRY1, SRCIN1, SRGAP1, SRPRA, SRPX, SRRM4, SRRT, SRSF9, SSBP4, SSH2, SSH3, SSU72, ST20-MTHFS, STAC, STARD3NL, STK17A, STK39, STK40, STOX1, STRN, STX10, STX18, STX5, STXBP3, STXBP5, SUCLG2, SUGP1, SUOX, SUPT16H, SUSD2, SYNGR2, SYPL2, SYT2, SYT8, TACC1, TADA2B, TAF1B, TAFA5, TAGLN, TANK, TAP1, TASOR, TATDN2, TAX1BP1, TBC1D10B, TBC1D2, TBC1D4, TBKBP1, TBX3, TCAF2, TCEANC2, TCF20, TCFL5, TCL1B, TEF, TERF2IP, TES, TEX10, TGIF2-RAB5IF, THBS1, THRB, TIMM22, TIMM44, TIMM50, TINAG, TIPARP, TKFC, TLCD1, TLCD3B, TM2D3, TM7SF2, TMCC3, TMEFF2, TMEM141, TMEM165, TMEM187, TMEM231, TMEM240, TMEM242, TMEM268, TMEM270, TMEM43, TMEM44, TMEM51, TMEM59, TMF1, TMOD1, TMPO, TMPRSS12, TMTC2, TNNC1, TNS1, TOM1L1, TOMM20L, TOR2A, TOX, TP53, TPBG, TPD52L2, TRAM1, TRAPPC10, TRARG1, TREX1, TRIL, TRIM21, TRIM28, TRIM34, TRIM37, TRIM5, TRIM52, TRIM6-TRIM34, TRIM67, TRIQK, TRMO, TRNT1, TRPC6, TSC22D2, TSHR, TSLIG3C, TSSK3, TTC9C, TTYH1, TTYH2, TWSG1, TYMS, TYW5, UAP1, UBA1, UBA3, UBA5, UBE2D3, UBE2Q2, UBE2R2, UBL5, UBP1, UBR7, UBTD2, UBTF, UCP2, UGDH, UGGT2, ULBP1, ULBP2, ULBP3, UNC119B, UNC13B, UNC5C, UQCRC1, URGCP, USF2, USP12, USP47, UTP3, UVSSA, VAMP2, VAMP4, VAV3, VEZT, VGLL2, VHL, VHLL, VMA22, VPS36, VPS37D, VPS4A, VSIG2, VWC2L, VWCE, WDFY2, WDR1, WDR41, WDR6, WDR81, WDR82, WDR87, WFDC10B, WFIKKN2, WHRN, WNK2, WRAP53, WWC1, XXYLT1, YARS1, YBX2, YPEL2, ZBTB11, ZBTB12, ZBTB39, ZC3H10, ZC3H15, ZDHHC1, ZDHHC14, ZFP28, ZFP92, ZFX, ZFY, ZMYM2, ZMYM4, ZMYND15, ZNF182, ZNF212, ZNF248, ZNF3, ZNF304, ZNF335, ZNF341, ZNF385A, ZNF438, ZNF446, ZNF48, ZNF501, ZNF521, ZNF574, ZNF582, ZNF593, ZNF619, ZNF667, ZNF687, ZNF740, ZPBP, ZPR1, ZSCAN2, ZSWIM8
